Paper: PMC4101466
Gene lists read by software from the paper's tables and supplementary files (Rummagene). Names were converted to human gene symbols, whatever the organism studied; row order is not kept.

Column: v1.xml-Table_5-Unnamed_9
Genes (5): RYR2, CHRM3, GNG4, NID1, LYST

Column: v1.xml-Table_6-Unnamed_9
Genes (7): SLC5A11, GGA2, FTO, HS3ST2, UBFD1, GSG1L, COG7
